Paper: PMC5979886
Source: Rummagene, which extracts columns of genes from supplementary tables. Genes are given as human symbols even where the study used another organism, and not in the table's order.

Column: ijmm-42-01-0149.nxml--Gene
Caption: significantly differentially expressed at the protein level when using the cut-off value of P<0.05 (**Table II**)  Significantly differentially expressed genes at the protein levelTLDC1CRABP2C1ORF116C6ORF132CAPNS2HSD3B2GPR157HEPN1KLK12HOXB2FOXI2C12ORF54
Genes (9): CAPNS2, CRABP2, FOXI2, GPR157, HEPN1, HOXB2, HSD3B2, KLK12, MEAK7
